Source: Rummagene, which extracts columns of genes from supplementary tables. Genes are given as human symbols even where the study used another organism, and not in the table's order.

Genes (23): QRICH1, BCL7A, ZNF438, NKX2-4, RALY, RPS2, WDR24, MRPL39, STAG2, EIF4A1, FLI1, AHR, PXN, GNAS, SPI1, TAF6L, MTARC1, RMP64, SPAG5, PGGT1B, PCDHGA1, GABPB1, JPH3
Column: pnas.2322524121.sapp.pdf-0-Nearest

Genes (29): SUPT4H1, PLCE1, RPS2, ORC2, IMPDH2, ADNP, COG7, BRD2, FSD2, SCD, SLTM, TRIM39, RMP64, PTGDR, FOS, CNPY2, WDR24, FER, TAF6L, CAMSAP1, MEIS2, PPP2R5C, GPC5, GATA2, EIF4A1, SPI1, RBBP8, NUP153, TAF12
Column: pnas.2322524121.sapp.pdf-2-Nearest

Genes (74): TNFSF10, GPR183, CD70, MAPKAPK2, BST1, LCP2, CCL2, HLA-DRB1, FCER1G, PRKCD, TFRC, MSR1, S100A8, HLA-DRA, GPI, ITGA5, TAPBP, TGFB1, PYCARD, HLA-DQB1, CD6, CX3CR1, CTSC, LGALS3, CD1D, PTPN22, ARHGDIB, TLR1, B2M, DEFB1, CEACAM6, CTSG, CSF1R, NFKB1, ILF3, IL4R, CD59, IRAK1, HLA-DPB1, CD44, TGFBR1, IKBKE, CFP, ITGA4, IL13RA1, GNLY, CD276, TCF4, CD53, CCL22, MAF, LILRA5, LILRA2, CD58, IKZF1, TLR4, S100A9, KIT, IL12RB1, CD81, LILRB2, FCGRT, ENTPD1, IRF5, PTK2, ATG5, CD99, FCGR2A, CCR2, HLA-C, BCAP31, NOTCH2, ITGAM, CTSS
Column: pnas.2322524121.sd10.xlsx-Sheet1-Comparing_upregulated_Nanostring_sorted_padj_0_1_immune_genes_to_DESeq2_upregulated_genes_padj_0_1_Negative_controls_vs_sgRNA_LOUP

Paper: PMC11145268
